Paper: PMC6145108
Source: Rummagene, which extracts columns of genes from supplementary tables. Genes are given as human symbols even where the study used another organism, and not in the table's order.

Column: 40425_2018_408_MOESM1_ESM.docx-0-Gene
Caption: A set of **1**  Table S1 List of Genes with Full Name and Aliases of Each. (DOCX 27 kb)
Genes (165): ADAM17, ALOX5, ANLN, APAF1, AXIN2, BAD, BAX, BLVRB, BPGM, BRCA1, C1QA, CASP1, CASP3, CCL3, CCL5, CCND1, CCR3, CCR5, CCR7, CCR9, CD19, CD28, CD4, CD40, CD40LG, CD80, CD86, CD8A, CDC25A, CDH1, CDK2, CDKN1A, CDKN1B, CDKN2A, CDKN2D, CHPT1, CIITA, CNKSR2, CSF2, CTLA4, CTSD, CXCL1, CXCL10, CXCL8, CXCR3, DENND2D, DLC1, DPP4, E2F1, EGR1, ELANE, ERBB2, F5, FASLG, FCGR2B, FCMR, FOS, FOXP3, FYN, GADD45A, GLRX5, GYPA, GYPB, GZMA, GZMB, HLA-DRA, HMGA1, HMGB1, HMOX1, HOXA10, HSPA1A, ICAM1, ICOS, IFI16, IFNG, IGF2BP2, IL10, IL12B, IL15, IL18, IL18BP, IL1B, IL1R1, IL1R2, IL1RN, IL2, IL23A, IL2RA, IL32, IL5, IL6, IL7R, INPP4B, IRAK3, IRF1, ITGA4, ITGAL, LARGE1, LCK, LGALS3, LTA, MAPK14, MCAM, MIF, MIMS2, MMP12, MMP9, MNDA, MSH2, MYC, NAB2, NBEA, NEDD4L, NEDD9, NFATC1, NFKB1, NLRC4, NME4, NRAS, NUCKS1, NUDT4, PBX1, PDE3B, PDGFA, PLA2G7, PLAUR, PLEK2, PLXDC2, PTEN, PTGS2, PTPA, PTPRC, PTPRK, RBM5, RHOC, S100A4, S100A6, SCN3A, SERPINA1, SERPINE1, SIAH2, SLC4A1, SOCS1, SOCS3, SPARC, ST14, TGFB1, THBS1, TIMP1, TLK2, TLR2, TLR4, TLR9, TMOD1, TNF, TNFRSF13B, TNFRSF1A, TNFRSF1B, TNS1, TP53, TSPAN5, TXNRD1, UBE2C, VEGFA, XK

Column: 40425_2018_408_MOESM3_ESM.docx-0-Unnamed_0; 40425_2018_408_MOESM3_ESM.docx-0-Unnamed_9; 40425_2018_408_MOESM3_ESM.docx-1-Unnamed_0
Caption: on the discovery data set showed a 66.7% sensitivity, 74.4% specificity, 29.8% PPV, and 9**3**  Table S3 (a) Using a − 1.70 cut off when testing the 16-gene signature on the discovery data set showed a 66.7% sensitivity, 74.4% specificity, 29.8% PPV, and 93.2% NPV with correct classification of 73.3% of patients. Accuracy of patient classification of as a function of diarrhea grade using the 16-gene signature. (b) Applying this − 1.70 cut off to the validation data set revealed an 89.3% sensitivity, 51.9% specificity, 40.3% PPV, and 93% NPV with correct classification of 61.9% of patients. Accuracy of patient classification of as a function of diarrhea grade using the 16-gene signature. (DOCX 92 kb)
Genes (164): ADAM17, ALOX5, ANLN, APAF1, AXIN2, BAD, BAX, BLVRB, BPGM, BRCA1, C1QA, CASP1, CASP3, CCL3, CCL5, CCND1, CCR3, CCR5, CCR7, CCR9, CD19, CD28, CD4, CD40, CD40LG, CD80, CD86, CD8A, CDC25A, CDH1, CDK2, CDKN1A, CDKN1B, CDKN2A, CDKN2D, CHPT1, CIITA, CNKSR2, CSF2, CTLA4, CTSD, CXCL1, CXCL10, CXCL8, CXCR3, DLC1, DPP4, E2F1, EGR1, ELANE, ERBB2, F5, FASLG, FCGR2B, FCMR, FOS, FOXP3, FYN, GADD45A, GLRX5, GYPA, GYPB, GZMA, GZMB, HMGA1, HMGB1, HMOX1, HOXA10, HSPA1A, ICAM1, ICOS, IFI16, IFNG, IGF2BP2, IL10, IL12B, IL15, IL18, IL18BP, IL1B, IL1R1, IL1R2, IL1RN, IL2, IL23A, IL2RA, IL32, IL5, IL6, IL7R, INPP4B, IRAK3, IRF1, ITGA4, ITGAL, LARGE1, LCK, LGALS3, LTA, MAPK14, MCAM, MIF, MIMS2, MMP12, MMP9, MNDA, MSH2, MYC, NAB2, NBEA, NEDD4L, NEDD9, NFATC1, NFKB1, NLRC4, NME4, NRAS, NUCKS1, NUDT4, PBX1, PDE3B, PDGFA, PLA2G7, PLAUR, PLEK2, PLXDC2, PTEN, PTGS2, PTPA, PTPRC, PTPRK, RBM5, RHOC, S100A4, S100A6, SCN3A, SERPINA1, SERPINE1, SIAH2, SLC4A1, SOCS1, SOCS3, SPARC, ST14, TGFB1, THBS1, TIMP1, TLK2, TLR2, TLR4, TLR9, TMOD1, TNF, TNFRSF13B, TNFRSF1A, TNFRSF1B, TNS1, TP53, TSPAN5, TXNRD1, UBE2C, VEGFA, XK, ZBTB10

Column: 40425_2018_Article_408.nxml--Discovery_Dataset
Caption: risk score cutoff equal to 0.15 for the 16-gene signature (positive score predicts grade **2**)  Comparison of mean delta Ct values for each of the 16 genes in the 16 gene signature in discovery dataset patients pre-treatment and post-treatment. Expression of the genes in patients who developed grade 0–1 diarrhea are compared to patients who developed grade 2–4 diarrheaPredictor Gene NameCCR3CCL3IL8IL5GADD45APTGS2Enhancer Variable Gene NameMMP9CARD12SOCS3F5TLR9FAM210BIL18BPUBE2CCXCL1IL2RA
Genes (16): CCL3, CCR3, CXCL1, CXCL8, F5, GADD45A, IL18BP, IL2RA, IL5, MIMS2, MMP9, NLRC4, PTGS2, SOCS3, TLR9, UBE2C
